Paper: PMC7669509
Source: Rummagene, which extracts columns of genes from supplementary tables. Genes are given as human symbols even where the study used another organism, and not in the table's order.

Column: ott-13-11621.nxml--Gene
Caption: 40 days, the results of NGS were as follows (Table 1): somatic mutations: 19 (**Tables 2**)  Point Mutations, Small Fragments of Indel Detection Results Indel Detection ResultsTP53MST1RRB1MLL2LRP1BPGRC1QARAD54LHNF1AFGFR2FLT3MLH1CYLDCHI3L1FANCMERCC3DPYD
Genes (16): C1QA, CHI3L1, CYLD, DPYD, ERCC3, FANCM, FGFR2, FLT3, HNF1A, LRP1B, MLH1, MST1R, PGR, RAD54L, RB1, TP53
